Gene lists read by software from the paper's tables and supplementary files (Rummagene). Names were converted to human gene symbols, whatever the organism studied; row order is not kept.

Genes (10): P2RY12 TYROBP GAPDH CCL2 ADGRG1 CSF1R P2RX7 MRC1 TMEM119 CEMIP2
Column: v1.xml-Table_1-GENE_SYMBOL

Paper: PMC9190148
